Source: Rummagene, which extracts columns of genes from supplementary tables. Genes are given as human symbols even where the study used another organism, and not in the table's order.

Genes (81): ACYP2 ADAP2 AFMID APOE ATM BBS7 BEST4 BET1L BORA C11orf65 CDA CEP70 CFAP184 CTCF DCAF12 ENOSF1 GAB4 GEN1 GLG1 GMEB2 GPR160 HBB KITLG LONP2 LRRIQ4 MBP MCM4 MECOM MGA MPHOSPH6 MPHOSPH9 MST1R MXD4 NAA38 NOC3L OCIAD1 PARN PARP1 PARP2 PHACTR4 PIF1 PML POLI PPRC1 PRDM14 PRPF6 PRTG PSMC3 PTGES3 RAB2B RFWD3 RPA2 RPAP2 RTEL1 SAMHD1 SH3GL1 SLC16A4 SLC2A9 SLC6A19 SMC1B SMG6 SMYD4 SPOCD1 SRSF9 STAG3 TENT2 TENT4B TERF1 TERT THADA THRB TK1 TMEM68 TYMS UNC80 VAMP2 VIRMA ZBTB46 ZFHX3 ZGPAT ZNF462
Column: elife-83118-supp1.xlsx-supplementary_file_1h-Unnamed_13
Caption: variance in LTL, and were in low-linkage disequilibrium (r2<0.01) were used in MR analysis (**Supplementary file 1a**)  Supplementary tables (a-m).(a) SNPs selected as leukocyte telomere length (LTL) instrument for the Mendelian randomisation (MR) analyses. (b) MR analyses across methods for the 144 LTL SNPs. (c) Test for directional pleiotropy using MR Egger for the 144 LTL SNPs. (d) Heterogeneity tests for the 144 LTL SNPs. (e) Leave-one out analyses for the 144 LTL SNPs. (f) Multivariable MR analyses. (g) Multivariable MR analyses for LTL and lung cancer adjusting for obesity- and alcohol-related traits. (h) Summary of the colocalisation results for the LTL instrument based on 144 variants. (i) Summary of the multi-trait colocalisation results for the 12 colocalised genetic loci. (j) Top 500 genes positively correlated with the first five principal components. (k) Top 500 genes negatively correlated with the first five principal components. (l) Pathway analysis on the top 500 genes positively and negatively correlated with the first five principal components based on RNA-seq data of 343 ADE cases from The Cancer Genome Atlas (TCGA) dataset using Gene Set Enrichment Analysis (GSEA). (m) Association of LTL polygenic risk score (PRS) with the clinical and molecular features of lung adenocarcinoma tumours

Genes (6): LRRIQ4 MPHOSPH6 POLI PRPF6 SLC6A19 TERT
Column: elife-83118-supp1.xlsx-supplementary_file_1i-Unnamed_1

Genes (2401): A2M AAMP AAR2 ABCA1 ABCA3 ABCA6 ABCA8 ABCA9 ABCC4 ABCD2 ABCD3 ABCF3 ABHD13 ABHD16A ABI1 ABI3BP ABRAXAS1 ABRAXAS2 ACACA ACAD9 ACADM ACADSB ACAP2 ACER2 ACIN1 ACKR1 ACOXL ACSS1 ACTN1 ACTR1A ACTR2 ACTR8 ACVR2B ADAM10 ADAM12 ADAM17 ADAM19 ADAM22 ADAMDEC1 ADAMTS12 ADAMTS17 ADAMTS2 ADAMTS4 ADAMTS8 ADAMTSL2 ADAMTSL3 ADARB1 ADCY9 ADD1 ADGRE2 ADGRF4 ADGRF5 ADGRV1 ADH1B ADH5 ADO ADRA2A ADRB2 AFF3 AFTPH AGAP1 AGAP5 AGER AGPAT1 AHCTF1 AIM2 AKAP13 AKAP5 AKAP8 AKAP9 AKNA AKT2 AKT3 ALCAM ALDH1L2 ALDH6A1 ALDH9A1 ALG5 ALMS1 ALPK2 ALS2 AMBRA1 AMMECR1L ANAPC1 ANAPC16 ANGPT1 ANGPTL2 ANKRD12 ANKRD17 ANKRD26 ANKRD40 ANKRD44 ANKRD46 ANKRD52 ANKS1A ANLN ANO6 ANOS1 AOAH AOC3 AP1B1 AP3M1 APCDD1L API5 APOL6 APOOL APPBP2 AQP9 AR ARB2A ARFGAP2 ARFGEF1 ARFGEF2 ARFGEF3 ARFIP1 ARHGAP11A ARHGAP11B ARHGAP20 ARHGAP24 ARHGAP25 ARHGAP30 ARHGAP31 ARHGAP32 ARHGAP35 ARHGAP39 ARHGAP6 ARHGEF11 ARHGEF12 ARHGEF15 ARHGEF17 ARHGEF6 ARID1A ARID2 ARIH2 ARL14EP ARL15 ARL3 ARL5A ARL6 ARL8B ARMC1 ARMC8 ARMH3 ARNT ARPC2 ARPP19 ARRDC3 ARSK ASAH1 ASAP1 ASB7 ASB8 ASH1L ASNSD1 ASPM ASXL1 ASXL2 ATAD1 ATAD2B ATAD5 ATAT1 ATE1 ATF1 ATF2 ATF6 ATG13 ATG2B ATG3 ATG9A ATP10D ATP11A ATP11C ATP13A3 ATP13A4 ATP1A2 ATP1B2 ATP2A2 ATP6V1A ATP7A ATP7B ATP8B1 ATRIP ATRN ATRX ATXN2 ATXN7L3 AUTS2 AVL9 AXL AZI2 B3GNT5 BACH1 BACH2 BAG4 BAG5 BAP1 BARD1 BARX1 BAZ2A BAZ2B BBS10 BBS12 BBX BCL9 BCLAF1 BCOR BCORL1 BDP1 BECN1 BEND3 BEND6 BFAR BHLHE41 BICC1 BICD1 BICRA BICRAL BIRC6 BKGD BLK BLOC1S5 BLOC1S6 BLTP1 BLTP3A BMAL2 BMI1 BMP2K BMP6 BMPR1A BMS1 BNC2 BNIP3L BOC BOD1L1 BORCS7 BPTF BRAP BRCA1 BRCA2 BRD2 BRD3 BRIP1 BROX BRPF1 BRWD3 BSDC1 BTAF1 BTBD1 BTBD7 BTBD9 BTD BTF3 BTK BTNL9 BUB1 BUB1B BUD13 C11orf21 C11orf58 C12orf43 C14orf132 C16orf54 C16orf89 C18orf32 C18orf54 C1D C1QTNF7 C1orf116 C1orf87 C2CD3 C2CD5 C2orf42 C3AR1 C4A C5orf24 C6 C6orf89 C7 C8orf34 CA3 CAB39L CACHD1 CACNA1C CACNA1D CACNA2D1 CACNA2D2 CACNB1 CACUL1 CAD CADM3 CALCA CALCOCO1 CALCRL CALHM5 CALHM6 CALM2 CALU CAMKK2 CAMLG CANX CAPN3 CAPN7 CAPRIN1 CAPZA2 CARNMT1 CASC3 CASQ2 CASS4 CAT CBFA2T2 CBFA2T3 CBL CBX7 CCAR1 CCDC126 CCDC141 CCDC146 CCDC170 CCDC174 CCDC186 CCDC39 CCDC69 CCDC80 CCDC88A CCL14 CCL4 CCL8 CCN4 CCNA2 CCNDBP1 CCNG1 CCNI CCNJ CCNT1 CCPG1 CCR1 CCR4 CCR5 CCR6 CCSER2 CD109 CD163 CD163L1 CD1C CD1E CD209 CD22 CD226 CD274 CD2BP2 CD300LG CD302 CD37 CD3G CD4 CD40LG CD5 CD55 CD59 CD74 CD80 CD83 CD84 CD86 CDC23 CDC40 CDC42 CDC42SE2 CDC50A CDC6 CDC73 CDCA2 CDCA5 CDCA8 CDH23 CDK13 CDK5R1 CDK6 CDK9 CDKN2AIP CDO1 CDON CECR2 CELF1 CELF2 CELF3 CELSR1 CELSR2 CENPA CENPE CENPF CENPI CENPK CEP128 CEP135 CEP152 CEP250 CEP290 CEP295 CEP350 CEP55 CEP63 CEP85L CEP97 CERT1 CETN3 CFAP221 CFAP57 CFAP91 CFAP97 CGAS CGNL1 CGRRF1 CHD2 CHD3 CHD6 CHD7 CHD8 CHEK1 CHM CHML CHMP5 CHRDL1 CHST11 CHSY1 CHTF8 CHUK CHURC1 CIAO1 CIITA CILK1 CIP2A CIT CIZ1 CKAP2L CKAP5 CLASP1 CLCN3 CLCN6 CLDN18 CLIC4 CLIC5 CLMP CLN5 CLP1 CLSPN CMKLR1 CMPK1 CMTM1 CMTM4 CMTM6 CMTR1 CNIH1 CNOT10 CNOT4 CNOT8 CNP CNR1 CNTLN COBLL1 COG6 COG8 COL11A1 COL12A1 COL13A1 COL14A1 COL15A1 COL1A1 COL1A2 COL21A1 COL25A1 COL3A1 COL4A3 COL5A1 COL5A2 COL6A3 COL6A5 COL6A6 COLEC12 COLGALT1 COMMD10 COMMD8 COPS2 COPS4 COPS7B CORO1C CORO2B COX11 CPA3 CPAMD8 CPAP CPD CPED1 CPNE3 CPSF6 CPSF7 CPXM1 CR1 CRACD CRBN CREB1 CREBRF CRK CRY2 CRYL1 CSMD2 CSNK1D CSNK1G3 CSPP1 CSTF1 CTC1 CTCF CTDNEP1 CTDSPL2 CTHRC1 CTSG CTSV CUL1 CUL3 CWC22 CWC25 CX3CR1 CXADR CXCL10 CXCL11 CXCL9 CYB561A3 CYB5A CYB5R4 CYBB CYBRD1 CYP27A1 CYP4B1 CYP4X1 CYSLTR1 DACT1 DAPK2 DAXX DAZAP1 DBR1 DBT DCAF1 DCAF16 DCAF17 DCAF7 DCBLD2 DCPH1 DCTN4 DCUN1D1 DDB1 DDIAS DDR2 DDX19A DDX20 DDX23 DDX42 DDX46 DDX5 DDX50 DDX6 DEDD DENND2C DENND5B DEPDC1 DEPDC1B DEPDC5 DES DESI2 DHDDS DHX16 DHX30 DHX33 DHX35 DHX40 DHX8 DHX9 DIAPH3 DICER1 DIP2A DIS3L2 DLC1 DLEC1 DLG5 DLGAP5 DMAC2L DMBT1 DNAAF10 DNAAF9 DNAH12 DNAH6 DNAH7 DNAH9 DNAI2 DNAI3 DNAJB14 DNAJB9 DNAJC11 DNAJC14 DNAJC27 DNMT1 DNMT3A DNPEP DOCK1 DOCK10 DOCK11 DOCK2 DOCK5 DOCK8 DPEP2 DPF2 DPH3 DPY19L3 DPYSL2 DR1 DRAM1 DROSHA DSE DST DSTN DSTYK DTD2 DTHD1 DTL DTWD2 DUOX1 DUOXA1 DYNC1H1 DYNC1I2 DYNC2H1 E2F4 E2F7 E2F8 EAPP ECD ECM2 ECRG4 EDC3 EDIL3 EDNRB EDRF1 EEA1 EEF1A1 EEF1B2 EFCAB6 EFCC1 EFTUD2 EHMT1 EID1 EIF1AD EIF1AX EIF1B EIF2B1 EIF2B4 EIF2B5 EIF3A EIF3E EIF4E3 EIF4ENIF1 EIF4G2 EIF4H EIF5A2 ELAVL1 ELF1 ELF2 ELK3 ELK4 ELMOD2 ELN ELOVL6 EMSY ENO3 ENPP4 ENTPD4 ENTREP1 EOMES EP300 EP400 EPB41L2 EPB41L4A EPC2 EPHA3 EPS15 EPS15L1 EPSTI1 ERBB4 ERC1 ERCC3 ERCC6L ERG ERICH3 ERLEC1 ERN1 ERO1A ERO1B ESCO2 ESF1 ESPL1 ETNPPL ETS1 ETV1 EWSR1 EXO1 EXOC2 EXOC4 EXOC6 EXOC7 EXOSC10 EYS F11 F8 FAF1 FAM107A FAM111B FAM114A2 FAM13C FAM168A FAM168B FAM177A1 FAM184A FAM193A FAM204A FAM20B FAM216B FAM217B FAM8A1 FAP FASN FAT4 FBH1 FBLN5 FBN1 FBRSL1 FBXL12 FBXL17 FBXL3 FBXL5 FBXL7 FBXO11 FBXO21 FBXO3 FBXO38 FBXO42 FBXO5 FBXO7 FBXW11 FCER1A FCF1 FCGBP FCGR2C FCGR3A FCHO2 FCMR FEM1A FEM1B FGD2 FGD5 FGF14 FGFR2 FGL1 FHL1 FHL5 FHOD3 FLI1 FLNC FLRT2 FLVCR1 FMO2 FMO3 FN1 FNBP1L FNBP4 FNDC3A FNDC3B FNIP2 FNTB FOXF1 FOXF2 FOXJ3 FOXM1 FPR1 FPR2 FPR3 FRMD6 FRY FRZB FSTL1 FUBP3 FUS FXYD1 FYB1 FZD5 G3BP2 GAB3 GABARAPL2 GABPA GAL3ST4 GALNT16 GALNT17 GAPT GAREM1 GAS2L2 GAS2L3 GAS7 GASK1A GATA6 GATAD2B GBF1 GBP1 GBP4 GBP5 GCN1 GCSAM GDF10 GFPT2 GFRA1 GFRA2 GGNBP2 GGTLC1 GHITM GHR GIGYF2 GIMAP1 GIMAP8 GINM1 GINS4 GIT2 GJD3 GLIPR1 GLT8D1 GLUD2 GLYR1 GMCL1 GMEB1 GMFB GNA13 GNB1 GNB4 GNG12 GNG7 GNL3L GOLGA1 GOLGA2 GOLGA3 GOLGA4 GOLGA6L10 GOLGA6L9 GOLGB1 GOLIM4 GOLM2 GON4L GORASP1 GOSR1 GOSR2 GPALPP1 GPANK1 GPATCH11 GPATCH3 GPATCH8 GPBP1 GPBP1L1 GPC6 GPIHBP1 GPN2 GPR160 GPR176 GPR34 GPR84 GPRASP1 GPRASP2 GPT2 GRAMD4 GRB2 GREB1L GREM1 GRIA1 GRID1 GSE1 GSKIP GSTM5 GTF2A1 GTF2F1 GTF2H1 GTF3C2 GTSE1 GUCY1A1 GULP1 GXYLT1 GYG2 GZF1 GZMB HACD2 HACD3 HADHA HADHB HAL HAPLN3 HAPSTR1 HAS2 HASPIN HAVCR2 HBP1 HCFC1 HDAC3 HDC HEATR5A HEATR5B HECTD1 HECTD3 HECTD4 HEG1 HELLS HELQ HELZ HERC1 HERC2 HHIP HIC2 HIF1A HIGD1A HIPK2 HIPK3 HIVEP3 HJURP HLF HMCN1 HMG20A HMGA2 HMGB3 HMGXB3 HMGXB4 HNMT HNRNPA0 HNRNPA2B1 HNRNPDL HNRNPH3 HNRNPK HNRNPL HNRNPM HNRNPR HNRNPUL2 HOOK1 HOPX HOXA1 HPGDS HS3ST3A1 HSD11B1 HSD17B11 HSD17B12 HSD17B6 HSDL2 HSP90B1 HSPA13 HSPA8 HSPB7 HSPG2 HUWE1 ICAM5 ICE1 ICE2 IDE IDI1 IFT81 IGDCC4 IGF1R IGF2BP2 IGF2BP3 IGIP IGSF10 IGSF9B IKZF1 IKZF3 IKZF4 IKZF5 IL12RB2 IL16 IL18R1 IL21R IL2RA IL2RB IL33 IL4I1 IL6ST IL7R ILF3 IMMT IMPACT INCENP INHBA INIP INMT INO80D INPP5D INPPL1 INSR INSYN1 INTS14 INTS4 INTS6 IP6K1 IPMK IPO11 IPO13 IPO7 IQGAP2 IRAG1 IRAG2 IRF8 IRGQ IRS1 IRX1 ISG20L2 ISLR2 ISM1 ISOC1 ISY1 ITGA2 ITGA5 ITGA6 ITGA8 ITGA9 ITGAL ITGAV ITGB3 ITIH5 ITPRIPL1 IWS1 JADE1 JAM2 JAML JARID2 JMY JPH4 KANK2 KANSL1 KAT5 KAT6A KAT6B KBTBD2 KBTBD3 KBTBD7 KCNA3 KCNE1 KCNJ11 KCNJ5 KCTD10 KCTD18 KCTD20 KDM4A KDM5B KDM6B KGD4 KHDRBS1 KIAA0232 KIAA0408 KIAA0825 KIAA1143 KIAA1191 KIAA1549 KIAA1958 KIDINS220 KIF11 KIF14 KIF15 KIF18A KIF18B KIF1B KIF20A KIF20B KIF21A KIF23 KIF2A KIF2C KIF3A KIF3B KIF3C KIF4A KIFC1 KIRREL1 KIT KLHDC2 KLHL11 KLHL12 KLHL18 KLHL27 KLHL28 KLHL5 KLHL6 KLHL8 KMT2A KMT2C KMT5B KNL1 KPNA2 KPNA5 KSR1 KXD1 L1CAM L3MBTL2 LAMA2 LAMA4 LAMA5 LAMB1 LAMC2 LAMTOR3 LANCL1 LAPTM4A LARP1 LARP7 LARS2 LCOR LCP1 LCP2 LDB2 LDLRAD3 LDLRAD4 LEFTY2 LEMD2 LEPR LEPROT LHFPL2 LHFPL6 LILRB1 LILRB2 LILRB4 LIMS1 LIMS2 LIN52 LMBRD1 LMNB1 LMOD1 LMTK2 LNPEP LNPK LNX2 LOX LOXL2 LOXL3 LRATD1 LRBA LRP1 LRP2BP LRP4 LRP6 LRRC15 LRRC36 LRRC41 LRRC47 LRRC71 LRRC8C LRRK2 LRRN3 LSAMP LTBP2 LTBP4 LTC4S LUC7L2 LUZP1 LYPLA1 LYSMD3 LZIC LZTFL1 MACF1 MACROD2 MAD2L1 MAEA MAGI1 MAGT1 MAMDC2 MAML2 MAML3 MAN1A2 MAN1C1 MAN2A1 MANEA MAOA MAOB MAP1LC3B2 MAP3K19 MAP3K2 MAP3K3 MAP6 MAP7D3 MAP9 MAPK10 MAPK14 MAPKAP1 MARCKS MARK1 MARK2 MARK3 MARVELD2 MAT2B MATR3 MAVS MAX MB21D2 MBD1 MBD4 MBLAC2 MBNL2 MBTD1 MCC MCF2L MCM10 MCM2 MCM4 MCM6 MDC1 MDM4 MDN1 MED1 MED12 MED13 MED13L MED17 MED21 MED28 MEF2C MEFV MEGF6 MEGF8 MEGF9 MELK MELTF MEOX1 MEOX2 METTL13 METTL14 METTL15 MFAP3 MFAP4 MFHAS1 MFN2 MGA MGAT3 MGAT5 MGP MIA3 MIB1 MICAL2 MICAL3 MICB MIEF1 MIER1 MIER3 MIOS MKI67 MKRN1 MKRN2 MLH1 MLXIP MMD MMGT1 MMP12 MMP14 MMP2 MMP3 MMP9 MMS19 MMS22L MOB1B MOB4 MOGS MORF4L1 MPEG1 MPP7 MR1 MRPL33 MRPS27 MS4A2 MSC MSI1 MSI2 MSL1 MSL3 MTA2 MTCL2 MTMR6 MTMR7 MTOR MUCL3 MUSTN1 MXRA5 MYBL1 MYBL2 MYCN MYEF2 MYH11 MYNN MYO10 MYO5A MYO9A MYOCD MYSM1 N4BP2 N4BP2L1 NAA25 NAIF1 NALCN NAP1L4 NATD1 NAV1 NAV2 NAV3 NBEA NBEAL1 NBPF10 NCAM2 NCAPG NCAPG2 NCAPH NCBP3 NCEH1 NCKAP1L NCOA1 NCOA2 NCOA4 NCOA5 NCOA6 NCOR1 NDC1 NDC80 NDFIP1 NDFIP2 NDRG2 NDUFA10 NEB NEDD9 NEK7 NELFB NEMF NEURL4 NEXMIF NEXN NF1 NFASC NFAT5 NFATC1 NFATC2 NFIX NFRKB NGFR NGLY1 NHLRC2 NHSL2 NID2 NIN NINL NIPAL2 NIPBL NIPSNAP2 NKIRAS1 NKTR NLRC3 NLRP1 NLRP3 NMT1 NR2C2 NR3C1 NR3C2 NRBP1 NRDC NRF1 NRIP1 NRIP2 NRP2 NSA2 NSD1 NSD2 NSFL1C NSG1 NSL1 NT5DC1 NTRK2 NUDT12 NUMA1 NUP153 NUP155 NUP205 NUP62 NUP98 NUSAP1 NWD1 NXPE3 NXPH3 NXT2 OGFOD1 OGN OLFM1 OLFML1 OLFML2B ORC1 OSBP OSBPL8 OTUD3 OTUD7B OTULINL OXR1 P2RX7 P2RY1 P2RY12 P2RY13 PAFAH1B2 PAIP2 PAIP2B PAK2 PALB2 PALD1 PALLD PALM2AKAP2 PALS1 PAN2 PANK1 PANK2 PANK4 PAPLN PAPOLA PAQR3 PARP15 PARVG PATJ PATL1 PAXIP1 PBRM1 PCBP1 PCDH20 PCDH7 PCDHGB7 PCGF5 PCIF1 PCM1 PCNP PCNT PCSK1 PCYOX1 PDCD11 PDCD1LG2 PDCD6IP PDCD7 PDCL PDE1A PDPN PDZD2 PDZD4 PDZRN3 PEAK1 PEG3 PER2 PER3 PEX19 PEX2 PFAS PGR PHACTR1 PHAF1 PHAX PHF20 PHF3 PHF8 PHIP PHKB PHLDB2 PI4K2B PI4KB PIAS4 PICALM PIEZO2 PIGK PIGN PIGO PIGR PIK3AP1 PIK3C2A PIK3CA PIK3CG PIK3IP1 PIK3R1 PIK3R5 PIK3R6 PIKFYVE PIP4K2A PIP4K2B PITPNA PITPNB PJA2 PKNOX1 PKNOX2 PKP2 PLAGL2 PLAU PLCB1 PLCG2 PLCL1 PLCXD2 PLD4 PLEK PLEKHA3 PLEKHG2 PLEKHH2 PLEKHM2 PLEKHM3 PLK1 PLK4 PLOD2 PLPP4 PLPPR4 PLS1 PLXDC2 PLXNA2 PLXNC1 PNMA8B PNN PODN POFUT3 POGZ POLDIP3 POLE POLG POLK POLQ POLR2A POLR2B POLR3A POMK POSTN PPA2 PPARGC1A PPFIA1 PPFIBP1 PPIL4 PPM1A PPP1CB PPP1R12B PPP1R16B PPP1R18 PPP1R2B PPP1R8 PPP2CB PPP2R5A PPP2R5D PPP3CB PPP4R2 PPP6C PPP6R3 PPRC1 PRAM1 PRC1 PRCC PRDM10 PRDM15 PRDM16 PRDM4 PRDM6 PRDX3 PRELP PREPL PREX2 PRG4 PRICKLE1 PRICKLE2 PRICKLE4 PRKACA PRKAR1A PRKAR2A PRKCB PRKDC PRKG1 PROSER1 PRP4K PRPF38A PRPF38B PRPF40A PRPSAP1 PRR11 PRR14L PRR16 PRRC2A PRRC2B PRRC2C PRRX1 PRX PSEN1 PSME3 PTAFR PTBP1 PTCH1 PTGDS PTGER4 PTGIR PTH1R PTK2B PTPA PTPN11 PTPN13 PTPN9 PTPRC PTPRD PTPRT PUM1 PUM2 PXDN QRICH1 R3HCC1L RAB11FIP2 RAB14 RAB18 RAB1A RAB27A RAB33B RAB35 RAB3GAP1 RAB4A RAB5C RAB7A RAB8B RABEP1 RABGEF1 RACGAP1 RAD51AP1 RAD54L RAD54L2 RAF1 RAI2 RALGAPA1 RALGAPA2 RALGPS2 RANBP2 RANBP3 RAP1GAP2 RAPGEF2 RAPGEF5 RAPGEF6 RASA2 RASAL2 RASGRF1 RASGRP2 RASGRP4 RASSF2 RASSF5 RB1 RBBP6 RBBP9 RBL1 RBM12 RBM12B RBM14 RBM15 RBM15B RBM18 RBM22 RBM23 RBM25 RBM27 RBM33 RBM4 RBM45 RBM6 RBM7 RBMS3 RBMX RBMXL1 RC3H1 RC3H2 RCHY1 RCN2 RCSD1 RECQL REEP3 RELA REM1 RERE RERG RESF1 REST RETREG2 REXO4 RFK RFLNA RFX2 RGL1 RGPD3 RGPD4 RGPD6 RGS22 RGS7BP RGS9 RHEX RHOJ RHOT1 RIC1 RIC3 RIC8A RIC8B RIF1 RIPK1 RIPOR2 RMDN2 RMP64 RND3 RNF10 RNF11 RNF111 RNF121 RNF123 RNF13 RNF14 RNF141 RNF168 RNF169 RNF180 RNF185 RNF20 RNF220 RNF31 RNF4 RNF40 ROBO2 ROCK2 ROR1 RORA ROS1 RP2 RPA1 RPL10A RPL5 RPP14 RPRD1A RPRD2 RPS18 RPS27 RPS3A RRAGC RREB1 RRM2 RRM2B RSBN1 RSF1 RSL24D1 RSPH4A RSPO1 RSPO2 RSPO4 RSRC2 RTF2 RTN1 RTN4RL1 RUMY1 RUMY2 RUNDC1 RUNX1T1 RXRB RYR2 SACK1D SACM1L SACS SAMD8 SAMD9 SAMD9L SAMHD1 SAMM50 SAMSN1 SAMTOR SAP130 SAP30BP SAR1B SART3 SBNO1 SCAF8 SCAMP1 SCAP SCARF1 SCGB1A1 SCGB3A1 SCGB3A2 SCLT1 SCN1A SCN2B SCN4B SCN7A SCN8A SCOC SCP2 SCTR SDAD1 SDE2 SDHAF4 SDHC SDK2 SEC16A SEC23A SEC24B SEC24C SEC31A SEC61A1 SEC62 SECISBP2L SELENOP SELENOT SELP SEMA3A SEMA3C SEMA5A SEMA7A SENP8 SERINC1 SERINC5 SERP1 SERPINB9 SERPINE1 SESN3 SETBP1 SETD1B SETD2 SETD5 SETD9 SF1 SF3A1 SF3A3 SF3B1 SF3B2 SFPQ SFTPC SGCA SGCD SGMS2 SGO1 SGO2 SGSM1 SH2B3 SH2D3C SH3BGRL2 SH3BP5L SHANK2 SHCBP1 SHOC2 SHOX2 SHROOM4 SIGLEC10 SIK2 SIN3A SIRPA SIRPB1 SIRPB2 SIRT1 SKA1 SKA3 SKIC8 SKP1 SKP2 SLAMF7 SLAMF8 SLC14A2 SLC16A1 SLC16A14 SLC16A6 SLC16A7 SLC18A2 SLC1A3 SLC20A1 SLC22A23 SLC25A24 SLC25A46 SLC27A1 SLC2A1 SLC2A14 SLC2A3 SLC2A5 SLC30A4 SLC30A5 SLC30A6 SLC30A9 SLC34A2 SLC35A1 SLC35A3 SLC35A4 SLC35A5 SLC35F5 SLC35H1 SLC36A1 SLC39A8 SLC40A1 SLC41A1 SLC45A4 SLC4A1AP SLC67A2 SLC71A1 SLC7A2 SLC9A7 SLCO2B1 SLFN11 SLIT2 SLIT3 SLTM SMAD4 SMAD5 SMAD9 SMARCA1 SMARCA2 SMARCAD1 SMARCAL1 SMARCC1 SMC2 SMC3 SMC5 SMCR8 SMG1 SMG7 SMG8 SMIM14 SMU1 SNAI1 SNAI2 SNAP47 SNED1 SNIP1 SNRNP200 SNURF SNW1 SNX13 SNX17 SNX20 SNX25 SNX27 SNX29 SNX30 SOCS5 SOCS7 SORBS1 SORL1 SOS1 SP2 SP3 SPAG5 SPAG8 SPARCL1 SPART SPATA18 SPATA6 SPEN SPHK1 SPIN3 SPN SPOCK1 SPON1 SPOP SPRED1 SPTLC1 SPTY2D1 SRBD1 SRCAP SREK1IP1 SRF SRFBP1 SRGAP3 SRP68 SRP9 SRRM1 SRRM2 SRRM5 SRRT SRSF1 SRSF10 SRSF2 SRSF3 SRSF4 SRSF6 SRSF7 SS18L1 SSC5D SSH1 ST13 ST6GALNAC3 STAM2 STAMBPL1 STARD7 STAT1 STAU1 STEAP1 STEAP2 STIL STING1 STK10 STK17B STK25 STK4 STRIP1 STRN STT3B STUM STX12 STXBP4 STXBP5 SUCLA2 SUCLG2 SUDS3 SUGP1 SULF1 SULF2 SULT1C4 SUPT6H SUPT7L SURF4 SUSD2 SUSD6 SVEP1 SYNCRIP SYNE1 SYNE2 SYNE3 SYNJ2 SYNPO SYNPO2 SYPL1 SYT15 SYT7 SZRD1 SZT2 TAB1 TACC2 TAF1 TAF13 TAF1B TAF1L TAF4 TAF5L TAF9B TAL1 TAOK1 TAP2 TARDBP TATDN2 TBC1D1 TBC1D10B TBC1D15 TBC1D20 TBC1D22B TBC1D8 TBL1X TBX2 TBX4 TBX5 TCAIM TCEAL1 TCEAL2 TCEANC2 TCF20 TCF21 TCF4 TCP11L2 TEF TEK TENM1 TESPA1 TET1 TET3 TEX261 TFAM TFCP2 TFCP2L1 TFEC TFIP11 TFRC TGFBI TGFBR2 TGFBR3 THAP11 THAP2 THAP5 THBS1 THBS2 THRAP3 THSD1 THUMPD3 TIAL1 TIAM1 TICRR TIGIT TIMM10B TIMP2 TINF2 TLCD4 TLE4 TLK2 TLR2 TLR3 TLR4 TLR5 TLR6 TLR7 TLR8 TM9SF2 TM9SF4 TMED10 TMED5 TMED7 TMEM106B TMEM119 TMEM127 TMEM128 TMEM130 TMEM131 TMEM144 TMEM158 TMEM170A TMEM184C TMEM192 TMEM200A TMEM232 TMEM245 TMEM248 TMEM50B TMEM59 TMEM64 TMEM87A TMEM9B TMPPE TMPRSS2 TMT1A TMUB2 TMX1 TMX4 TNC TNFAIP1 TNFAIP3 TNFAIP6 TNFRSF13B TNFRSF9 TNFSF13B TNFSF15 TNFSF4 TNFSF8 TNKS TNPO1 TNRC6A TNRC6B TNS1 TNS2 TNS3 TNXB TOM1L1 TOMM20 TOP2A TOP2B TOPBP1 TOR1AIP1 TOR1AIP2 TOX4 TP53BP1 TPM4 TPPP TPR TPSAB1 TPSB2 TPT1 TPX2 TRA2B TRAF6 TRAM1 TRAM2 TRANK1 TRAPPC11 TRAPPC13 TRIM22 TRIM23 TRIM26 TRIM32 TRIM33 TRIM39 TRIM59 TRIO TRIP11 TRIP13 TRIP4 TRIQK TRMT44 TRPC4AP TRPS1 TRPV1 TRRAP TRUB1 TSC1 TSC22D1 TSC22D2 TSHZ2 TSHZ3 TSLIG3B TSNAX TSPAN12 TSPAN32 TSPOAP1 TTC28 TTC3 TTC31 TTC33 TTC4 TTC5 TTK TUB TUBGCP2 TUG1 TULP4 TUT4 TXLNA TXNIP TYW1 U2AF2 UBE2B UBE2D3 UBE2E1 UBE2I UBE2W UBE2Z UBE3A UBE3B UBL3 UBN2 UBR1 UBR3 UBR4 UBR5 UBTF UBXN4 UBXN7 UEVLD UGGT1 UHMK1 UNC13B UNC45A UNK UPF2 USF3 USP12 USP19 USP22 USP24 USP33 USP34 USP38 USP47 USP51 USP7 USP8 UTP14C UTP20 UTRN UVSSA VASH1 VCAM1 VCAN VCF1 VCL VCP VEGFD VIPAS39 VIPR1 VKORC1L1 VPS11 VPS13A VPS13B VPS13D VPS16 VPS26A VPS33B VPS4A VPS8 VRK3 VSTM4 VTI1A VWA2 VWA3A VWF WAC WAPL WDHD1 WDR1 WDR11 WDR20 WDR33 WDR35 WDR48 WDR76 WDR82 WIF1 WIPF1 WIPI2 WNK2 WT1 WTAP XIRP1 XPO6 XRCC2 XRCC5 XRN1 YIPF5 YIPF6 YLPM1 YPEL5 YTHDC1 YTHDF2 YTHDF3 YWHAB ZBED2 ZBTB1 ZBTB11 ZBTB14 ZBTB2 ZBTB39 ZBTB40 ZBTB41 ZC3H10 ZC3H11A ZC3H13 ZC3H18 ZC3HAV1L ZCCHC10 ZCCHC2 ZCCHC24 ZCCHC8 ZDHHC15 ZDHHC2 ZDHHC20 ZDHHC21 ZDHHC23 ZDHHC5 ZEB1 ZEB2 ZFAND3 ZFAND6 ZFC3H1 ZFHX3 ZFP64 ZFR ZFYVE9 ZKSCAN1 ZKSCAN2 ZKSCAN5 ZKSCAN8 ZMAT1 ZMAT2 ZMYM2 ZMYM4 ZMYM6 ZNF142 ZNF143 ZNF146 ZNF154 ZNF174 ZNF207 ZNF236 ZNF263 ZNF277 ZNF281 ZNF317 ZNF318 ZNF326 ZNF33A ZNF343 ZNF366 ZNF367 ZNF37A ZNF397 ZNF407 ZNF420 ZNF423 ZNF445 ZNF507 ZNF514 ZNF518A ZNF526 ZNF540 ZNF587 ZNF592 ZNF594 ZNF605 ZNF608 ZNF609 ZNF618 ZNF620 ZNF621 ZNF623 ZNF627 ZNF638 ZNF652 ZNF664 ZNF669 ZNF678 ZNF696 ZNF704 ZNF740 ZNF746 ZNF763 ZNF782 ZNF81 ZNF830 ZNF831 ZNF84 ZRANB1 ZSCAN25 ZSCAN29 ZSCAN32 ZZEF1
Column: elife-83118-supp1.xlsx-supplementary_file_1j-Unnamed_5

Paper: PMC10118386 (part 1 of 2)
